Paper: PMC9114481
Source: Rummagene, which extracts columns of genes from supplementary tables. Genes are given as human symbols even where the study used another organism, and not in the table's order.

Column: Table_2.xlsx-check-Table_S2_CpG_sites_of_immune_signatures
Caption: Click here for additional data file
Genes (46): TNFSF18, CD40, CD28, BTLA, CD48, CD200R1, CD244, CD274, TNFSF14, KIR3DL1, NRP1, PDCD1LG2, CD70, CD86, TNFSF15, LGALS9, BTNL2, CD44, CD27, IDO1, TNFRSF4, HHLA2, TIGIT, VSIR, TNFSF4, TNFRSF9, ADORA2A, TNFRSF25, CD200, IDO2, CD276, TNFRSF18, HAVCR2, TMIGD2, CTLA4, VTCN1, CD160, LAG3, TNFSF9, TNFRSF8, TNFRSF14, PDCD1, CD80, ICOSLG, ICOS, LAIR1

Column: Table_2.xlsx-HLA-Table_S2_CpG_sites_of_immune_signatures
Caption: Click here for additional data file
Genes (19): HLA-DRB5, HLA-DQB1, HLA-DPA1, HLA-DRB1, HLA-DQA1, HLA-B, HLA-DRA, HLA-E, HLA-F, HLA-DQB2, HLA-DMA, HLA-DMB, HLA-DQA2, HLA-C, HLA-G, HLA-A, HLA-DPB1, HLA-DOB, HLA-DOA

Column: Table_2.xlsx-IFN-Table_S2_CpG_sites_of_immune_signatures
Caption: Click here for additional data file
Genes (5): GBP5, IRF1, GBP4, JAK2, IRF2

Column: Table_2.xlsx-TILs-Table_S2_CpG_sites_of_immune_signatures
Caption: Click here for additional data file
Genes (111): ACAP1, THEMIS2, PRKCQ, XCL1, CST7, IL2RB, CD48, LCK, CD28, CD6, IRF4, SLAMF1, LAX1, GLYR1, TRAT1, CSF2RB, LY9, PARVG, STAT4, CD8A, ITM2C, TBC1D10C, IKZF1, STK10, GIMAP6, GIMAP7, IL16, CD38, PRKCB, LPXN, VAMP5, SPNS1, TNFRSF4, CD86, GPR171, DOK2, TIGIT, FCRL5, KLHL6, CD40, CD3G, LCP2, CLEC2D, EVI2B, CD3D, PTPRC, RIPOR2, CFH, SELPLG, NLRC3, CORO1A, LAT, CCR2, CD53, MFNG, CD27, NCKAP1L, GIMAP5, PIK3CD, F5, SELL, HCST, ARHGAP9, GPR18, ARHGAP15, ICOS, NCF4, TRAF3IP3, HCLS1, TBX21, PLAC8, ITK, PTPRCAP, MPEG1, CD52, GPSM3, SIRPG, DOCK2, SLAMF6, MS4A1, IL10RA, CD3E, GIMAP4, IL7R, TCL1A, MS4A6A, ITGA4, INPP5D, GZMK, KLRD1, PAG1, FYB1, IFFO1, CD2, FCRL3, SIT1, PLEK, CCL5, MZB1, PVRIG, CD79A, CCR7, CD247, MAL, XCL2, ARHGAP30, PAX5, LILRB1, CFHR1, KLRK1, ARHGAP25

Column: Table_2.xlsx-immune_marker-Table_S2_CpG_sites_of_immune_signatures
Caption: Click here for additional data file
Genes (67): ANKRD22, CD22, CD28, CXCR5, FGR, POU2AF1, CNPY3, IL21R, TYROBP, NCF2, FASLG, RALB, CTSZ, LTC4S, ARHGAP25, BLK, IL17RE, CLEC17A, VNN1, STAT4, CD19, NIBAN3, PRF1, AIF1, CD79B, SPIB, ITGA2B, CD101, SLCO2B1, KLRK1, AHCYL1, CD7, CD160, IL18BP, RCSD1, CXCR6, ACP5, IL1RN, GNLY, WNT5B, GASK1B, SIT1, CD72, STAB1, HLA-DMB, AMT, EVI5, TRAF1, ITGAM, ITGB2, LIME1, NKG7, CPA3, FCGR2A, ADAM8, GLUL, FERMT3, C5AR2, POU2F2, PTAFR, SPOCK2, LCK, ADAP2, RETREG1, PARVG, CD8A, CD38

Column: Table_4.xlsx-Sheet1-Unnamed_5
Caption: Click here for additional data file
Genes (72): NR4A2, IL17B, ROBO3, NENF, TAPBPL, ELN, BID, IKBKE, TNFRSF10B, PPY, C8G, IFITM1, FAS, IL17D, TINAGL1, PAEP, PML, HMOX1, RARB, STAB2, SERPINA3, IDO1, MIF, LTBP2, VIPR2, MCHR2, HRG, MASP1, NFAT5, MAPK8, AZGP1, PDIA2, PDYN, NR2E1, TGFB2, DUOX1, PDGFA, ANGPTL6, NR4A1, NR2F1, CCL5, HTR3E, NFATC3, RASGRP3, IL1R2, LIMS1, IFNGR2, ICAM1, ADAR, IL11, LTBP3, THBS1, LIF, TGFBR2, TNFRSF14, PPIA, FSHR, IL15RA, MALT1, MAP2K1, PTGFR, DEFB124, FGFR1, ADRM1, ELAVL1, LEP, CIITA, S100P, SSTR5, LILRB3, MTNR1B, IL5RA

Column: Table_5.xlsx-Sheet1-Unnamed_8
Caption: Click here for additional data file
Genes (6): YTHDF3, IGF2BP1, YTHDF2, YTHDF1, IGF2BP3, METTL3
